Gene lists read by software from the paper's tables and supplementary files (Rummagene). Names were converted to human gene symbols, whatever the organism studied; row order is not kept.

Genes (5): CCL2, FASN, PLIN2, PRDM16, UCP1
Column: v1.xml--MousePrimers

Paper: PMC4930418
